Paper: PMC8222258
Gene lists read by software from the paper's tables and supplementary files (Rummagene). Names were converted to human gene symbols, whatever the organism studied; row order is not kept.

Column: 41467_2021_24169_MOESM16_ESM.xlsx-Hoja1-Target
Caption: SMAD6, TCF12, TEAD1, TEAD2, TEAD3, TEAD4, TFAP2A, TFAP2C, and VGLL2 (Fig. 9b; Supplementary Data **13**)  Supplementary Dataset 13
Genes (26): DSP, RPE65, VGLL2, KRT4, TEAD2, NOTCH1, TFEC, TEAD1, TEAD4, TYR, POU5F1, NOTCH2, EVPL, KRT5, NANOG, TFAP2C, MITF, RLBP1, NOTCH3, TFAP2A, BHLHE40, KRT8, TCF12, TEAD3, SMAD6, OTX2
